Paper: PMC12905587 (part 2 of 3)
Source: Rummagene, which extracts columns of genes from supplementary tables. Genes are given as human symbols even where the study used another organism, and not in the table's order.

Column: ijbsv22p1807s2.xlsx-Table_S8b-Table_S8b_List_of_gene_loadings_within_each_gene_expression_programs_that_involved_in_meta-program_2
Genes (2163): A2M A4GALT AASS ABCA1 ABCA12 ABCA2 ABCA3 ABCA8 ABCB1 ABCB6 ABCC1 ABCC3 ABCD3 ABCG2 ABI3 ABI3BP ABL2 ABLIM1 ABLIM2 ACADL ACADVL ACBD3 ACBD4 ACE ACER3 ACKR3 ACOT11 ACRBP ACSL1 ACSM2A ACSM2B ACTA2 ACTN4 ACTR3C ACVRL1 ADAM17 ADAMTS5 ADAMTS9 ADAMTSL4 ADAR ADCY4 ADD1 ADGRA3 ADGRF1 ADGRF5 ADGRG6 ADGRL2 ADGRL4 ADM ADNP2 ADPGK ADPRHL1 ADPRM ADRA2C AEN AFDN AFF1 AFF4 AFTPH AGAP9 AGFG1 AGFG2 AGO1 AGO2 AGPAT3 AGPAT5 AGR2 AGR3 AGRN AGT AHI1 AHNAK AHNAK2 AIF1L AK3 AKAP1 AKAP12 AKAP13 AKAP17A AKAP9 AKR1E2 AKT1S1 AKT3 ALDH1L1 ALKAL2 ALPK2 ALPK3 ALPL AMN AMOTL1 AMOTL2 ANGEL2 ANGPT2 ANGPTL3 ANGPTL4 ANGPTL8 ANK3 ANKIB1 ANKLE2 ANKRA2 ANKRD11 ANKRD12 ANKRD36 ANKRD36C ANO6 ANTXR2 ANXA1 ANXA2 AOX1 AP1S2 APBB3 APC APCS APLNR APLP2 APOB APOLD1 APP AQP1 AQP3 AQP9 ARAP2 ARAP3 ARC ARF6 ARFGAP1 ARFGEF3 ARG2 ARGLU1 ARHGAP17 ARHGAP23 ARHGAP25 ARHGAP29 ARHGAP31 ARHGAP5 ARHGDIB ARHGEF10 ARHGEF12 ARHGEF15 ARHGEF16 ARHGEF25 ARHGEF28 ARHGEF37 ARHGEF5 ARID1A ARID1B ARID5A ARID5B ARIH1 ARK2C ARL4C ARL5B ARPC2 ARRDC2 ARRDC3 ARRDC4 ASAP1 ASGR1 ASH1L ASPA ASPH ASPN ASRGL1 ASTN1 ATAD3C ATF3 ATF4 ATG9A ATM ATOSA ATP11A ATP13A3 ATP1A1 ATP1B1 ATP2A3 ATP2B4 ATP5ME ATP5MK ATP6V0A1 ATP6V0E1 ATP8B1 ATP8B2 ATRX ATXN1 ATXN7L3B B3GALNT2 B3GNT5 B4GALNT1 B4GALT1 B4GALT4 B4GALT5 BAIAP2 BAIAP2L1 BAZ1A BAZ2B BBC3 BCAM BCHE BCL2 BCL6 BCLAF1 BDNF BDP1 BEX2 BGN BHLHE40 BHLHE41 BHMT BHMT2 BICC1 BICD1 BICD2 BIN2 BIRC3 BIRC7 BLNK BMP4 BMPR1B BMPR2 BNC2 BOC BOD1L1 BPTF BRAT1 BRD2 BRD7 BRI3 BSG BTBD6 BTC BTG1 BTG2 BTNL9 C11orf96 C1QB C1QL1 C1QTNF1 C1QTNF12 C1R C1S C2CD4B C2CD5 C3 C3orf52 C6orf62 CA12 CA9 CAB39 CACNA1D CACYBP CADM1 CALCOCO1 CALCRL CALD1 CALR CANX CAP1 CAPG CAPN12 CARMIL1 CASD1 CASKIN2 CASP10 CAST CAVIN1 CAVIN2 CCDC14 CCDC148 CCDC150 CCDC18 CCDC198 CCDC85B CCDC9 CCL14 CCL2 CCL20 CCND2 CCNL1 CCNL2 CCPG1 CCSAP CD109 CD151 CD1D CD2AP CD34 CD46 CD52 CD55 CD81 CD93 CD96 CDA CDC42BPA CDC42BPB CDC42EP3 CDC42EP5 CDC50A CDH13 CDH2 CDH5 CDH6 CDK13 CDK14 CDK18 CDK2AP1 CDK5RAP1 CDK6 CDKN1A CDV3 CEBPB CEBPD CEBPG CELF1 CENPB CENPL CENPO CENPQ CEP135 CEP350 CEPT1 CERS2 CES4A CETP CFAP300 CFAP53 CFAP58 CFD CFH CFLAR CHAF1A CHD1 CHD4 CHD9 CHEK1 CHFR CHIC2 CHL1 CHML CHMP1B CHN1 CHORDC1 CHPF CHRD CIAO3 CIART CIB1 CIRBP CITED4 CIZ1 CKB CLCC1 CLCN3 CLCN5 CLDN1 CLDN11 CLDN2 CLDN5 CLEC14A CLEC2B CLGN CLIC3 CLIC4 CLINT1 CLIP1 CLK1 CLK2 CLK4 CLMB CLPTM1L CLSTN1 CLTC CLU CMTM3 CMTM7 CMYA5 CNKSR3 CNN2 CNOT12 CNPY4 CNRIP1 CNTN6 CNTNAP3B COBLL1 COL15A1 COL18A1 COL1A1 COL1A2 COL21A1 COL23A1 COL27A1 COL3A1 COL4A1 COL4A2 COL4A4 COL5A1 COL6A2 COL6A3 COL7A1 COL8A1 COLGALT1 CORO1A CORO2B COX5B COX6B1 COX6C COX7B COX7C COXFA4L2 COXFA4L3 CP CPD CPEB2 CPEB4 CPLANE1 CPM CPNE5 CPOX CPTP CPVL CREB5 CREBRF CRIM1 CRLF3 CRYZ CSAD CSNK1A1 CSNK1E CSRNP1 CST3 CTHRC1 CTNND1 CTSA CTSC CTSD CTSL CTTNBP2 CTU1 CUBN CUL9 CXCL1 CXCL14 CXCL2 CXCL3 CXCL5 CXCL8 CXCR4 CXCR6 CYB5D1 CYBA CYBRD1 CYFIP2 CYLD CYP1B1 CYP2U1 CYP39A1 CYP3A5 CYSLTR2 CYTL1 CYYR1 DAAM2 DAB1 DAB2 DAG1 DAP DAZAP2 DBN1 DBT DCBLD2 DCDC2 DCHS1 DDAH1 DDIT3 DDIT4 DDR1 DDX17 DDX21 DDX24 DDX39B DDX3X DDX3Y DDX5 DENND2B DENND3 DENND4B DEPP1 DGKE DGKH DHCR24 DHRS7 DHX34 DIAPH1 DIPK2B DIS3 DIXDC1 DLG5 DLL1 DLL3 DLL4 DMXL1 DNAH11 DNAH5 DNAJA1 DNAJA4 DNAJB1 DNAJB11 DNAJB4 DNAJC27 DNMT1 DOC2A DOC2B DOCK5 DOCK9 DOT1L DPEP1 DPP4 DPP6 DPYSL2 DPYSL3 DSCAML1 DSG2 DSP DST DUSP1 DUSP15 DUSP4 DUSP5 DUSP6 DUSP8 DYNC1H1 DYNC2I1 DYSF E2F3 ECE1 ECSCR EDC3 EDEM3 EDIL3 EDNRB EEF1E1 EFHC1 EFHD2 EFNA1 EFNA5 EFNB2 EFR3A EGFL7 EGFR EGLN3 EGR1 EHBP1 EHD3 EHD4 EIF1 EIF1B EIF4A1 EIF4A2 EIF4B EIF4G1 EIF4G3 EIF5 EIF5B ELF3 ELK3 ELK4 ELL2 ELMO1 ELOB ELOVL5 EMCN EMP1 EMSY EMX2 ENG ENOSF1 ENPEP ENPP2 ENPP3 ENTHD1 ENTPD1 ENTPD4 EP400 EPAS1 EPB41 EPC1 EPG5 EPHA2 EPHA4 EPHA7 EPM2AIP1 EPO ERBB3 ERG ERRFI1 ESAM ESF1 ESM1 ETFDH ETS1 ETS2 ETV7 EVA1B EVI5 EVL EXOC2 EXOC3L2 EXOC4 EXOSC10 F2 F2R F2RL1 F2RL3 F5 F8 FAAH FABP5 FABP7 FAM107B FAM110C FAM110D FAM120A FAM133B FAM13A FAM167B FAM168B FAM180A FAM193B FAM20A FAM234B FAM53C FAM89A FAM91A1 FARP1 FASTKD1 FAT1 FBLIM1 FBLN2 FBN1 FBXO21 FBXW7 FCAMR FCN3 FEM1C FGA FGB FGD4 FGD5 FGD6 FGFR1 FGFR4 FGG FGL2 FGR FHL2 FIBCD1 FILIP1 FILIP1L FKBP10 FKBP15 FKBP1A FKBP5 FKBP7 FLCN FLI1 FLNA FLNB FLT1 FLT4 FMN1 FMNL2 FMNL3 FN1 FNBP4 FNDC3B FNIP1 FNIP2 FOLH1 FOS FOSB FOSL1 FOSL2 FOXC1 FOXO3 FRMD4A FRMD4B FRMD8 FRYL FRZB FSCN1 FSIP2 FSTL1 FSTL3 FTH1 FTL FUBP3 FUS FXYD5 FXYD6 FZD4 G0S2 GABBR1 GABPB2 GABRD GABRE GADD45A GADD45B GAL3ST1 GALNT11 GALNT14 GALNT2 GALNT5 GART GAS6 GASK1B GATA2 GATAD2B GATB GATM GBF1 GBP1 GCC2 GCH1 GCLC GCNT1 GCNT2 GDF15 GDF6 GEM GFOD1 GGT5 GIMAP1 GIMAP4 GIMAP5 GIMAP6 GIMAP7 GIMAP8 GIT2 GJA1 GJA4 GJA5 GK GLB1 GLCCI1 GLIPR1 GLIS3 GLS GLUL GMEB1 GNAI2 GNAS GNB1 GNPDA1 GOLGA4 GOLGA8A GOLGA8B GOLGB1 GPATCH2L GPBP1 GPHN GPKOW GPN2 GPNMB GPR108 GPR143 GPR4 GPRIN3 GPX3 GRAMD4 GRB10 GREB1L GRK3 GRM8 GRN GSN GSTZ1 GTF2H4 GTF2I GTPBP2 GVQW3 GZMA H1-10 H2AC20 H2BC15 H3-3B H4C3 HADHA HAPLN1 HAPSTR1 HAVCR1 HBEGF HDAC11 HDLBP HEATR5A HECTD3 HEG1 HELQ HELZ HELZ2 HES4 HEXB HEXIM1 HEY1 HGF HIGD1A HILPDA HIP1 HIPK2 HIVEP1 HK1 HK2 HKDC1 HLX HMBOX1 HMCES HMCN1 HMGA1 HMGN3 HMOX1 HNRNPA0 HNRNPA2B1 HNRNPD HNRNPH1 HNRNPU HOOK2 HOXA10 HOXA7 HOXA9 HOXB3 HP HPCAL1 HPS4 HPS5 HPSE HS3ST1 HSD17B7 HSF4 HSP90AA1 HSP90AB1 HSP90B1 HSPA12A HSPA1A HSPA2 HSPA5 HSPA9 HSPB1 HSPD1 HSPE1 HSPG2 HSPH1 HTRA1 HTT HVCN1 HYAL2 HYPK IARS1 ICAM1 ICAM3 ICAM4 ID1 ID2 ID3 IDS IER2 IER3 IER5 IFI16 IFI27 IFNGR2 IFRD1 IFT172 IGF1R IGF2BP3 IGFBP3 IGFBP4 IGFBP5 IGFBP7 IGSF6 IKBKB IL22RA1 IL32 IL33 IL3RA IL6 IL6R IL6ST ILF3 ILRUN INHA INHBB INKA1 INO80B INPPL1 INSR INTS15 INTS3 INTS6 IPMK IPO11 IQCE IQGAP1 IRF1 IRF2BP2 IRS1 IRS2 ITFG2 ITGA10 ITGA3 ITGA5 ITGA6 ITGA8 ITGAL ITGAV ITGB1 ITGB2 ITGB5 ITGB6 ITGB8 ITIH5 ITK ITM2B ITPKC ITPR3 ITPRIP ITPRIPL2 IVNS1ABP JADE1 JAG2 JAK1 JAKMIP2 JAM2 JAM3 JCAD JMJD1C JUN JUNB JUND KANK1 KANSL1 KANSL1L KAT6B KCNAB2 KCND3 KCNE3 KCNJ15 KCNJ16 KCNJ2 KCNJ3 KCNK15 KCNK3 KCNK5 KCNMA1 KCNN3 KCTD3 KDM3A KDM4B KDM5A KDM6B KDM8 KDR KHDC4 KHNYN KIAA0040 KIAA2013 KIDINS220 KIF26B KIRREL1 KITLG KL KLB KLC2 KLF10 KLF13 KLF2 KLF4 KLF6 KLHL15 KLHL21 KLHL24 KLHL27 KLHL5 KMT2A KMT2C KRT10 KRT19 KRT7 KRTCAP2 KTN1 LAMA4 LAMB1 LAMC1 LANCL2 LAPTM4A LARP1 LBH LBP LCK LCN2 LDB2 LDLR LDLRAD3 LENG8 LGALS1 LGALS3BP LGI4 LIF LIFR LIG1 LIMCH1 LIME1 LIMS2 LIN37 LIPA LMAN1 LMNA LMNB1 LMO2 LNPEP LNX1 LNX2 LOX LOXL2 LPCAT1 LPCAT3 LPIN3 LPP LRATD1 LRCH1 LRIG1 LRP1 LRP2 LRPAP1 LRRC1 LRRC32 LRRC41 LRRC47 LRRC8C LRRC8D LRRFIP1 LRRK2 LSP1 LST1 LTB4R LTBP1 LTBP4 LUC7L3 LY6E LYSMD1 LZTFL1 MACC1 MACF1 MAD2L1 MAF MAFB MAFF MAFG MAGI1 MALT1 MAML2 MAP1B MAP2 MAP2K3 MAP2K7 MAP3K2 MAP4K3 MAP7D2 MAPDA MAPK10 MAPK8IP3 MAPKAPK2 MARCHF2 MARCHF7 MARCKSL1 MAST4 MAT2A MATN2 MATN3 MAU2 MBD4 MBD5 MBNL1 MBP MCAM MCC MCF2L MCL1 MCTP1 MDC1 MDK MDM2 MDM4 MEAK7 MECOM MED1 MED13 MED13L MED29 MEF2C MEGF11 MEIS2 MET MEX3C MFAP3L MFNG MGARP MGLL MGP MIA2 MIB2 MICAL1 MICAL3 MIDEAS MIDN MIIP MKI67 MKLN1 MKNK2 MLEC MLF1 MLH3 MLKL MLLT3 MLXIP MLXIPL MME MMP7 MMRN2 MOCS2 MON1B MON2 MPHOSPH8 MPZL1 MR1 MRC2 MRE11 MRNIP MRPS6 MRTFA MRTFB MS4A6A MSI2 MST1 MSTO1 MT1E MT1X MT2A MTDH MTF2 MTMR3 MTPAP MTR MTSS1 MUC1 MYADM MYCT1 MYEOV MYH8 MYH9 MYL12A MYLIP MYLK MYO15B MYO1C MYO1F MYO9A MYOF MYRF MYSM1 MZT2B N4BP2L2 NABP1 NADK2 NAMPT NAP1L1 NAV1 NBEA NBL1 NCDN NCEH1 NCOA2 NCOR2 NDEL1 NDNF NDRG1 NEB NECTIN4 NEDD9 NEIL1 NES NET1 NETO2 NEU1 NFAT5 NFE2L2 NFIB NFIL3 NFIX NFKB2 NFKBIA NFKBID NFKBIE NFKBIZ NHERF2 NHLRC3 NIBAN2 NICOL1 NID2 NIPAL3 NIPSNAP3B NKTR NKX3-1 NNMT NNT NOTCH2 NOTCH4 NOVA1 NPC1 NPC2 NPDC1 NPEPPS NPIPB15 NPIPB4 NPIPB5 NPL NPPC NPTX2 NR2F2 NR4A1 NRCAM NRDE2 NRF1 NRG1 NRIP1 NRP1 NRP2 NSD1 NSD2 NT5DC3 NUAK1 NUCB1 NUCLEOLIN NUDT16 NUFIP2 NUMB NUP107 NUP214 NUP58 NUPR1 OBSL1 ODC1 OGA OGT OLFM1 OPA1 ORAI2 OS9 OSBPL11 OSMR OTUD4 OXR1 P3H2 P4HA1 P4HA2 P4HB PABPC1 PABPN1 PACC1 PACS1 PAG1 PAK1 PALB2 PALMD PAM PAPOLG PAPPA2 PARN PARP14 PARVG PATJ PAX2 PAX5 PAX8 PAXBP1 PBX1 PBXIP1 PCDH12 PCDH17 PCDHB16 PCDHGC3 PCLAF PCM1 PCNX4 PCP4 PCSK1N PCSK6 PCTP PCYOX1 PDCD6 PDE4DIP PDE7A PDE7B PDE8A PDGFD PDGFRA PDIA3 PDIA4 PDIA5 PDIA6 PDK1 PDK4 PDLIM3 PDP1 PDZD8 PDZK1IP1 PEAR1 PECAM1 PER1 PFAS PFKFB3 PFKFB4 PGF PGGHG PGM2L1 PGRMC2 PHACTR1 PHACTR2 PHC2 PHF14 PHF3 PHIP PHKA1 PHKA2 PHLDA1 PHLDA2 PHLDA3 PHLDB2 PHYKPL PIAS2 PIDD1 PIEZO1 PIEZO2 PIGB PIGR PIK3C2B PIK3IP1 PIK3R3 PIM1 PIM3 PINK1 PIR PISD PJA2 PKD1 PKHD1 PKM PKN2 PLAGL1 PLAT PLCB1 PLCD4 PLCG2 PLCL2 PLEC PLEKHA1 PLEKHA5 PLEKHA7 PLEKHG1 PLEKHG2 PLEKHG4 PLEKHH2 PLEKHM1 PLK2 PLK3 PLOD1 PLOD2 PLPP1 PLPP3 PLTP PLVAP PLXNA1 PLXNA2 PLXNB2 PLXNC1 PLXND1 PMAIP1 PMEPA1 PNCK PNISR PNN PNRC1 PODNL1 PODXL POGZ POLG2 POLR2A POLR2B POLR2J3 POLR3A PON2 POU3F3 POU5F1 PPARGC1A PPDPFL PPFIA3 PPFIBP1 PPFIBP2 PPIC PPIP5K2 PPL PPP1R10 PPP1R14A PPP1R15A PPP1R15B PPP1R16A PPP1R16B PPP1R18 PPP1R9A PPP2R2B PPP2R3A PPP3CB PPP3CC PPP3R1 PRDX4 PREX2 PRKAG2 PRKCH PRKCI PRKCZ PRKD1 PRKX PRLR PRMT2IP PROM1 PROS1 PROSER3 PROX1 PRP4K PRPF8 PRR15 PRR15L PRR5 PRRC2B PRRC2C PRSS23 PRUNE2 PRX PRXL2A PSAP PTBP1 PTGER3 PTGFRN PTGIS PTGS1 PTH2R PTK6 PTMA PTMS PTN PTP4A1 PTPDC1 PTPN1 PTPN12 PTPN14 PTPN7 PTPRB PTPRC PTPRCAP PTPRF PTPRK PTPRM PTTG1IP PTX3 PUM2 PURA PXDC1 PXDN QKI QSOX1 QTRT1 RAB11FIP1 RAB11FIP3 RAB21 RAB22A RAB24 RAB37 RAB3B RAB5A RAC1 RAC2 RAD21 RAD52 RALGAPB RALGDS RAMP2 RAMP3 RANBP10 RANBP6 RAP2A RAPGEF5 RAPH1 RARRES1 RARRES2 RASA2 RASIP1 RASSF1 RASSF4 RASSF6 RASSF9 RBBP6 RBBP9 RBCK1 RBIS RBM15B RBM25 RBM26 RBM33 RBM39 RBM47 RBM6 RBMS1 RBP4 RBP7 RC3H1 RC3H2 RCOR2 RCSD1 RDH10 RDH5 RECK REL RERE RESF1 RETREG1 REV3L RFLNB RFX1 RFX7 RGCC RGN RGS1 RGS16 RGS3 RGS5 RGS9 RHEB RHEX RHOB RHOBTB1 RHOBTB3 RHOJ RHOT2 RHOU RHPN2 RICTOR RIF1 RILPL1 RIPK3 RIPOR2 RMC1 RMND5A RNASE1 RNASET2 RND1 RND3 RNF144B RNF145 RNF19A RNF213 RNF217 RNMT RNPC3 ROBO4 ROCK1 RORA RP2 RPL12 RPL13 RPL14 RPL18 RPL22 RPL22L1 RPL23 RPL24 RPL27A RPL29 RPL30 RPL31 RPL34 RPL36 RPL37 RPL39 RPL41 RPLP1 RPN2 RPS11 RPS18 RPS20 RPS21 RPS23 RPS24 RPS25 RPS6KA2 RPUSD4 RRAD RRBP1 RREB1 RSRC2 RSRP1 RUFY1 RUFY3 RUNX1 RUNX1T1 RWDD2B RXRA RYBP S100A10 S100A6 S1PR1 SAMD4A SAMHD1 SASH1 SAT1 SAT2 SAV1 SBF2 SBNO2 SBSPON SCAF11 SCAP SCARB1 SCARB2 SCARF1 SCD SCGB3A1 SCIN SCN9A SCNN1A SCNN1B SCNN1G SCPEP1 SCRIB SDC1 SDC4 SDCBP SEC14L1 SEC16A SEC22A SEC31A SEC62 SECISBP2L SEL1L3 SELPLG SEMA3E SEMA3F SEMA4A SEMA4B SEMA5B SEMA6A SEMA6B SENP5 SERF2 SERINC1 SERINC5 SERPINB9 SERPINF2 SERPING1 SERTAD1 SERTAD2 SESN1 SESN3 SETBP1 SETD2 SETX SF1 SFPQ SFT2D2 SGIP1 SGK1 SGK3 SGMS1 SGMS2 SH3BP2 SH3BP5 SH3KBP1 SH3PXD2A SH3PXD2B SH3RF3 SHC2 SHE SHISA3 SHROOM3 SIKE1 SIM1 SIN3B SIPA1L2 SIRAL2 SKIL SLC12A7 SLC16A12 SLC16A3 SLC16A6 SLC17A1 SLC17A3 SLC17A4 SLC18A3 SLC1A1 SLC22A5 SLC23A3 SLC25A16 SLC25A36 SLC25A37 SLC2A1 SLC2A13 SLC2A3 SLC30A4 SLC34A2 SLC35D1 SLC35D4 SLC35E2B SLC35E3 SLC35E4 SLC35F6 SLC36A1 SLC37A3 SLC37A4 SLC38A1 SLC38A10 SLC38A2 SLC39A10 SLC39A14 SLC3A1 SLC44A4 SLC4A2 SLC4A4 SLC4A7 SLC5A3 SLC66A2 SLC6A3 SLC6A6 SLC6A8 SLC7A1 SLC7A2 SLC7A5 SLC8A1 SLCO2A1 SLCO3A1 SLCO4A1 SLCO4C1 SLFN11 SLFN5 SLIT2 SLIT3 SLITRK5 SLPI SMAD1 SMAD6 SMARCA2 SMG1 SMG9 SMIM14 SMPD4 SMTN SNAI1 SNIP1 SNRK SNX29 SOCS2 SOCS3 SOD2 SON SORBS2 SORD SORL1 SORT1 SOSTDC1 SOX12 SOX17 SOX18 SOX4 SOX7 SOX9 SPAG9 SPARC SPARCL1 SPDYA SPECC1 SPEN SPG7 SPINK1 SPINK13 SPNS3 SPP1 SPRED1 SPRY1 SPRY2 SPRY4 SPRYD7 SPSB1 SPTBN1 SPTY2D1 SQSTM1 SREBF1 SREBF2 SRGAP1 SRRM2 SRRT SRSF1 SRSF10 SRSF5 SRSF7 SSB SSH1 ST3GAL6 STAB1 STAT2 STAT3 STBD1 STC2 STEAP4 STK17A STK38L STK39 STK4 STOM STOX2 STX3 STX8 SUB1 SUGP2 SULF1 SULT1C2 SULT1C4 SUN1 SUPT6H SUSD3 SWAP70 SWSAP1 SYBU SYCE1L SYNE1 SYNE2 SYNE3 SYNPO SYT13 SYT8 SYTL1 SYTL2 TACC1 TACC3 TACSTD2 TAF1A TAF1D TAGAP TAGLN TAMM41 TANC2 TAP2 TAPBP TAPT1 TARBP1 TASOR TBC1D2 TBC1D20 TBC1D25 TBC1D5 TBC1D8B TBL1X TBL1XR1 TBX5 TCEA1 TCF20 TCF4 TCIM TCN2 TDRD7 TEAD1 TEAD2 TECPR1 TEK TET2 TF TFCP2L1 TFF3 TFPI TFPI2 TFRC TGFA TGFB1 TGFBR1 TGFBR2 TGIF1 TGIF2 TGM1 TGM2 TGOLN2 THBD THBS1 THEMIS THY1 TIA1 TIE1 TIGD7 TIMM44 TIMP2 TIMP3 TINAGL1 TIPARP TJP2 TLE5 TLL1 TLN1 TLR2 TM4SF1 TM4SF18 TMA7 TMBIM6 TMC4 TMED9 TMEM102 TMEM106A TMEM123 TMEM131 TMEM132A TMEM145 TMEM165 TMEM167B TMEM171 TMEM176B TMEM178B TMEM200B TMEM204 TMEM213 TMEM217 TMEM245 TMEM255B TMEM37 TMEM41A TMEM47 TMEM59 TMEM63A TMEM70 TMEM88 TMSB10 TMSB4X TMTC1 TNFAIP2 TNFAIP3 TNFAIP6 TNFRSF10B TNFRSF10D TNFRSF12A TNFRSF1B TNFRSF21 TNFRSF4 TNFSF10 TNFSF9 TNIK TNIP2 TNNC1 TNNT2 TNNT3 TNRC6B TNS1 TNS3 TOB1 TOB2 TOMM70 TOR4A TP53BP2 TP53I11 TPBG TPCN1 TPM1 TPM2 TPM4 TPST2 TPT1 TRA2A TRA2B TRABD2B TRAF3IP3 TRIB1 TRIB3 TRIM11 TRIM21 TRIM25 TRIM3 TRIM38 TRIM41 TRIM44 TRIM52 TRIM56 TRIM66 TRIM73 TRIO TRIP12 TRIP4 TRIT1 TRMT2B TROAP TRPM3 TSC22D1 TSC22D2 TSC22D3 TSC22D4 TSHZ1 TSPAN13 TSPAN31 TSPAN7 TSPAN8 TSPYL2 TSR1 TTC14 TTC21B TTC39B TTC7A TTPAL TTYH3 TUBA3D TUBGCP4 TUFT1 TUG1 TUT4 TXNIP TYMP UACA UBALD2 UBC UBE2B UBE2D3 UBE2G2 UBE2S UBR4 UGCG UGP2 UGT2A3 UGT3A1 UNC5B UNC5CL UNK UPP1 UQCRB UQCRQ USHBP1 USP19 USP24 USP34 USP51 USP53 UTP11 UTP20 UTRN UVRAG VAMP2 VAMP4 VASH1 VASN VCAM1 VCAN VCL VEGFA VEGFC VMP1 VNN2 VPS13A VPS18 VPS33A VPS37B VPS53 VSIG10 VSIR VWA1 VWCE VWF WAC WAPL WARS1 WASF2 WDFY3 WDPCP WDR25 WDR5B WDR73 WEE1 WFDC2 WNK1 WSB1 WTAP WWC1 WWTR1 XBP1 XKR6 YBX3 YME1L1 YOD1 YPEL2 YWHAE YWHAG YWHAZ ZBED3 ZBED6 ZBTB10 ZBTB16 ZBTB18 ZBTB20 ZBTB21 ZBTB38 ZBTB4 ZBTB46 ZBTB48 ZBTB7B ZC3H12A ZC3H12C ZC3HAV1 ZCWPW2 ZEB1 ZEB2 ZFAND5 ZFHX3 ZFP36 ZFP36L1 ZFP36L2 ZKSCAN1 ZMAT1 ZMIZ1 ZMYM2 ZNF175 ZNF207 ZNF248 ZNF264 ZNF292 ZNF331 ZNF37A ZNF385D ZNF395 ZNF426 ZNF430 ZNF462 ZNF493 ZNF500 ZNF506 ZNF516 ZNF518A ZNF529 ZNF551 ZNF57 ZNF638 ZNF654 ZNF668 ZNF701 ZNF703 ZNF708 ZNF736 ZNF738 ZNF747 ZNF790 ZNF823 ZNF83 ZNF852 ZNF90 ZNF91 ZRANB2 ZSWIM8 ZYX

Column: ijbsv22p1807s2.xlsx-Table_S8c-Table_S8c_List_of_gene_loadings_within_each_gene_expression_programs_that_involved_in_meta-program_3
Genes (999): AACS AARS1 ABCA12 ABCC9 ABHD5 ACBD4 ACSM2A ACTB ACTG1 ACTR1B ADIPOR1 ADIRF ADM ADSS1 AEBP1 AEN AFDN AFF1 AGL AGT AHNAK AHSA1 AKAP12 AKIRIN1 AKR1C3 ALDOA ALKBH7 AMD1 AMMECR1 ANAPC16 ANG ANGPTL4 ANK2 ANKEF1 ANKRD10 ANKRD37 ANKRD7 ANP32B ANXA1 ANXA2 ANXA4 AP5Z1 APEX1 APLF APLN APOBEC3C APOC1 APOE APOL6 AQP3 ARC AREG ARF1 ARG2 ARHGAP33 ARID5A ARID5B ARL4A ARL4C ARL4D ARL5B ARPC1A ARRDC2 ARRDC4 ASNS ASS1 ATF3 ATF4 ATF5 ATL1 ATP1B1 ATP5MC2 ATP5MG ATP6V1F AXL B4GALNT1 BACE2 BAG3 BAZ2B BBS1 BCAS2 BCAT1 BCL6 BDH1 BDNF BEND5 BEX2 BEX4 BGN BICDL2 BIRC3 BIRC7 BLTP1 BLVRB BMP2 BNIP3 BRD2 BRF2 BST2 BTF3 BTG1 BTG2 C11orf58 C11orf96 C12orf57 C14orf180 C17orf67 C19orf38 C1QL4 C1QTNF1 C1QTNF3 C1R C1S C1orf74 C3 C5orf46 C6 CA12 CA2 CA9 CACYBP CALU CAMLG CAV1 CAV2 CBLN4 CBR3 CBS CCDC146 CCDC28A CCDC59 CCDC80 CCL2 CCL20 CCL28 CCN1 CCND3 CCNG1 CCNI CCNL1 CCT2 CCT4 CCT8 CD24 CD74 CD81 CD82 CD9 CDH1 CDK2AP2 CDKN1A CEBPB CEBPD CENPQ CENPV CFAP36 CFAP90 CHI3L1 CHMP1B CHMP4C CHN1 CHORDC1 CIMAP1B CIRBP CISH CITED2 CITED4 CKB CKS2 CLDN11 CLDN3 CLDN4 CLK1 CLNS1A CLU CMBL CMTM3 CNBP CNKSR3 CNOT7 COL1A1 COL1A2 COL23A1 COL5A2 COL6A2 COL6A3 COL7A1 COLEC12 COMMD6 COQ10B COX7A2L COXFA4 COXFA4L2 CP CPE CREB5 CRIP2 CRISPLD2 CRTAC1 CRYAB CRYL1 CSRNP1 CST3 CTSD CXCL1 CXCL2 CXCL3 CXCL6 CXCL8 CXCR4 CYCS CYP2J2 CYP3A5 CYSLTR2 DAPK2 DARS1 DAZAP2 DBNDD2 DCAF16 DCUN1D3 DDIT3 DDIT4 DDO DDX19B DDX3X DDX5 DEDD2 DEFB1 DENND1C DEPDC7 DEPP1 DKK3 DLX2 DNAH11 DNAJA1 DNAJA4 DNAJB1 DNAJB11 DNAJB4 DNAJB6 DNAJB9 DNAJC27 DOC2A DSP DTD1 DUSP1 DUSP10 DUSP2 DUSP23 DUSP5 EDC3 EDIL3 EDN1 EEF1A1 EEF1B2 EEF1D EEF2 EFEMP1 EFNA1 EFNB1 EGLN3 EGR1 EGR2 EHD4 EID1 EIF1 EIF2A EIF2AK3 EIF2S3 EIF3E EIF3F EIF3H EIF3L EIF4A2 EIF4A3 EIF4B EIF4EBP3 EIF5 ELF3 ELL2 EMD EMP3 ENGASE ENO2 ENPP3 EPHX1 EPRS1 ERGIC1 ERRFI1 ESD ETF1 ETFDH ETS2 ETV7 EXOC3L1 EZR F5 F8 FABP5 FABP7 FAM107A FAM133B FAM13A FAM228B FAM50B FAM53C FAM89B FAU FBL FBXL16 FHL1 FHL3 FKBP10 FKBP4 FLOT1 FN3K FOS FOSB FRZB FSCN1 FSTL1 FTCD FTH1 FTL FUS FXR1 FXYD5 G0S2 GABARAP GABARAPL1 GADD45B GADD45G GAL3ST1 GAPDH GAS2L3 GATB GBP2 GCNT3 GDF15 GEM GLMP GLRX GLUL GNAS GNB1L GOLT1A GPHN GPN1 GPNMB GPX3 GPX4 GTF2B GTF3C6 GUCY1A1 GYPC H1-2 H2AC25 H2AX H2AZ1 H2BC12 H3-3A H3-3B H4C3 HABP2 HACD4 HAX1 HBEGF HECW1 HELZ2 HERPUD1 HES1 HEXA HEXIM1 HILPDA HINT1 HMGB2 HMGN2 HNMT HNRNPA0 HNRNPA1 HNRNPA2B1 HNRNPDL HNRNPU HOXB9 HOXD1 HOXD8 HPCAL1 HPGD HSBP1L1 HSD17B11 HSP90AA1 HSP90AB1 HSP90B1 HSPA12A HSPA1A HSPA1B HSPA4 HSPA5 HSPA6 HSPA8 HSPA9 HSPB1 HSPB8 HSPB9 HSPD1 HSPE1 HSPH1 HTRA1 ICAM1 ID1 ID2 ID3 IER2 IER3 IER5 IFI27 IFI6 IFIT2 IFIT3 IFITM2 IFITM3 IFRD1 IGBP1 IGFBP2 IGFBP3 IGFBP4 IGFBP5 IGFBP7 IL18BP IL20RB IL36R IMP3 IMPA2 IMPDH2 INAFM1 INTS6 IQCB1 IRF1 ISG15 ITGA1 ITIH5 ITM2A ITM2B ITPRIPL2 JMJD6 JUN JUNB JUND KCNE4 KCNJ8 KCNMA1 KDELR1 KDELR3 KIF25 KISS1R KLF10 KLF15 KLF2 KLF4 KLF5 KLF6 KLHL21 KRT18 KRT8 LAG3 LARP6 LDHA LDLRAD4 LEMD1 LETMD1 LGALS1 LGALS3 LIAS LIF LIMK1 LMNA LMTK3 LOX LRG1 LRIF1 LRRN4CL LTAP1 LTBP1 LTBP4 MAFB MAFF MAGED2 MAL MANF MAP1LC3B MAP3K7CL MAPRE2 MARCKSL1 MCHR1 MCL1 MDK MED31 METTL26 MFAP4 MGST3 MICA MID1 MIDN MITF MLF1 MMP7 MNS1 MORF4L1 MPV17L2 MROH8 MRPL18 MRPL32 MRPL45 MSC MSX1 MT1E MT1F MT1H MT1X MT2A MT3 MTSS2 MXD1 MXI1 MXRA8 MYADM MYC MYL6B MYL9 MYLIP NAA40 NACA NAMPT NAP1L1 NCOA7 NECTIN4 NEFL NEU1 NFE2L2 NFIL3 NFKBIA NFKBIL1 NFKBIZ NFU1 NNMT NOL3 NOP53 NOP58 NOTCH3 NPC2 NPM1 NPTX2 NR3C1 NR4A1 NR4A2 NRN1 NRXN3 NSA2 NTM NTN4 NUAK2 NUBP1 NUDC NUDT4 NUPR1 OASL ODAD3 OSGIN1 OSR2 OXR1 P3H2 P4HA1 P4HA2 P4HA3 PABPC1 PARP11 PBX1 PCBP1 PCBP2 PCDHB16 PCK1 PDE4C PDE7A PDGFRL PDK2 PDK4 PDLIM1 PDLIM3 PEBP1 PELO PER1 PERP PFDN5 PGF PGK1 PHF1 PHGDH PHKA1 PHLDA1 PHLDA2 PHLDA3 PHPT1 PIM1 PIPOX PKM PLAAT3 PLAAT4 PLAU PLCB4 PLIN2 PLK2 PLK3 PLOD2 PLP2 PLTP PMAIP1 PMEPA1 PMM1 PMP22 PNRC1 PODXL2 POLR1D POLR2C PPARA PPDPF PPIF PPP1CC PPP1R14D PPP1R15A PPP1R15B PPP1R16A PRDX1 PRDX5 PRF1 PRKAB1 PSAP PSMB9 PSMD4 PSMF1 PTGES3 PTGIR PTGS2 PTMA PTP4A1 PTPRN QPCT RAB13 RAB34 RABGGTB RAC2 RACK1 RAD23A RANGAP1 RARRES2 RASD1 RASGEF1B RASSF4 RBBP6 RBCK1 RBM22 RBM8A RBP5 RBPMS RCAN1 RCN1 RCOR2 REL RERG RFC1 RGS2 RHCE RHEX RHOB RHOBTB3 RNASET2 RND3 RNF187 ROBO3 RORC RPF2 RPL10 RPL10A RPL11 RPL12 RPL13 RPL13A RPL14 RPL15 RPL17 RPL18 RPL18A RPL19 RPL21 RPL22 RPL22L1 RPL23 RPL23A RPL24 RPL26 RPL27 RPL27A RPL28 RPL29 RPL3 RPL30 RPL31 RPL32 RPL34 RPL35 RPL35A RPL36 RPL36A RPL36AL RPL37 RPL37A RPL38 RPL39 RPL4 RPL41 RPL5 RPL6 RPL7 RPL7A RPL8 RPL9 RPLP0 RPLP1 RPLP2 RPS10 RPS11 RPS12 RPS13 RPS14 RPS15 RPS15A RPS16 RPS17 RPS18 RPS19 RPS2 RPS20 RPS21 RPS23 RPS24 RPS25 RPS26 RPS27 RPS27A RPS27L RPS28 RPS29 RPS3 RPS3A RPS4X RPS4Y1 RPS5 RPS6 RPS7 RPS8 RPS9 RPSA RRAD RRAGD RSBN1L RSL1D1 RSL24D1 RSRC2 RSRP1 RTL8A RTN1 RTN4 RWDD2A RYR2 S100A13 S100A14 S100A2 S100A3 S100A6 SARAF SARS1 SAT1 SAT2 SBDS SCD SCG2 SCG5 SCGB2A1 SCGN SCIN SDF2L1 SDR42E2 SELENOK SELENOM SELENOP SERP1 SERPINA1 SERPINA6 SERPINE1 SERPINF1 SERPINH1 SERTAD1 SERTAD3 SESN1 SESN2 SEZ6L2 SFPQ SFR1 SFRP2 SHMT2 SKP1 SLC19A2 SLC1A5 SLC25A37 SLC25A6 SLC28A1 SLC2A1 SLC2A3 SLC2A5 SLC30A4 SLC38A1 SLC38A5 SLC3A2 SLC49A3 SLC5A3 SLC6A13 SLC7A2 SLC7A8 SMIM1 SMIM10 SMIM3 SMYD4 SNAI1 SNCG SNRNP48 SNX2 SOCS1 SOCS3 SOD2 SORCS2 SORCS3 SOX4 SOX9 SP5 SPAG9 SPARC SPINK1 SPOCK1 SPON2 SPPL2B SQSTM1 SRF SRSF11 SRSF3 SRSF5 SRSF7 SSBP2 SSR2 ST13 STAC2 STAT3 STAT5B STC1 STEAP3 STIP1 STK11IP STUB1 SULF1 SULT1C4 SUMO2 SYF2 SYNE2 SYTL2 TAF1D TAF3 TAF7 TAGLN2 TAMM41 TAP1 TBL1X TCEA1 TCEA3 TCEAL9 TCF19 TCIM TCP1 TENT5A TENT5C TFF1 TFF3 TFPI TFRC TGFB1 TGFB1I1 TGFBI TGM2 THY1 TIMP1 TIPARP TJAP1 TKT TMEM130 TMEM132A TMEM140 TMEM176A TMEM219 TMEM37 TMEM38A TMEM45A TMEM91 TMSB10 TNFAIP8 TNFRSF12A TNFSF9 TNIP1 TNXB TOB1 TOB2 TOMM20 TOMM7 TPT1 TRA2B TRADD TRIB1 TRIB3 TSC22D1 TSC22D2 TSC22D3 TSHZ2 TSPYL2 TTC39A TTC9C TTLL6 TUBA1A TUBA1C TUBB2B TUBB4B TUBGCP4 TXNIP TXNRD1 U2AF1 UAP1L1 UBA52 UBB UBC UBE2B UBE2D3 UBE2S UBIAD1 UBR4 UCHL1 UFC1 UFSP2 UQCRB UQCRH USH1C UTP14A VAMP5 VASN VAT1 VDAC2 VEGFA VEGFB VIM VMA22 VMP1 VPS18 WBP2 WDR31 WDR5B WDR81 WDSUB1 WEE1 WLS WNT2B WSB1 XBP1 XKR6 YBX1 YBX3 YPEL5 YWHAQ ZBTB16 ZBTB48 ZC3H12A ZC3H6 ZC3HAV1 ZCWPW1 ZFAND2A ZFAND5 ZFP36 ZFP36L1 ZFP36L2 ZNF165 ZNF227 ZNF274 ZNF473 ZNF529 ZNF599 ZNF623

Column: ijbsv22p1807s2.xlsx-Table_S8d-Table_S8d_List_of_gene_loadings_within_each_gene_expression_programs_that_involved_in_meta-program_4
Genes (1003): A2M ABI3 ACAP1 ACKR4 ACTB ACTRT3 ADA2 ADAM19 ADAM8 ADAP2 ADAT3 ADGRE5 ADGRF5 ADH1B ADORA3 ADRB2 AGO4 AIF1 AIFM3 AKAP13 AKAP5 AKNA ALOX5AP ANKRD22 ANKRD44 ANTXR1 ANXA2 ANXA2R ANXA6 AOAH AP1S2 APBA2 APBB1IP APOBEC3D APOBEC3G APOC1 APOE APOL1 APOL2 APOL3 APOL6 APPL2 ARAP3 AREG ARHGAP15 ARHGAP22 ARHGAP25 ARHGAP30 ARHGAP9 ARHGDIB ARHGEF3 ARHGEF6 ARID1B ARL13B ARL4C ARPC2 ARPC5L ARRB1 ARSG ASIP ASPHD2 ATAD3B ATF3 ATOX1 ATP6V1B2 ATP8B2 B2M BASP1 BATF BATF2 BCAR3 BCL11B BCL2A1 BHLHE40 BIN2 BIRC3 BMAL1 BMAL2 BRD10 BST2 BTG1 BTG2 BTK BTN3A2 C14orf119 C16orf54 C19orf38 C1QA C1QB C1QC C1QTNF1 C1R C1S C1orf162 C3 C3AR1 C4A C5AR1 C5orf15 CALHM6 CAMK1D CAMK4 CARD16 CAV1 CAV2 CCDC141 CCDC69 CCDC7 CCDC85A CCL18 CCL2 CCL3 CCL3L1 CCL3L3 CCL4 CCL4L2 CCL5 CCL8 CCND2 CCND3 CCNL1 CCR1 CCR5 CCR6 CCR7 CD14 CD160 CD163 CD1E CD2 CD200 CD200R1 CD247 CD27 CD300A CD302 CD33 CD37 CD38 CD3D CD3E CD3G CD4 CD40 CD40LG CD44 CD47 CD48 CD5 CD52 CD53 CD55 CD6 CD63 CD68 CD69 CD7 CD74 CD83 CD84 CD86 CD8A CD8B CD9 CD96 CDC42EP3 CDC42SE1 CDH1 CDKN2A CEACAM1 CELF2 CFD CGAS CHI3L2 CHORDC1 CHST11 CHST12 CLDN1 CLEC10A CLEC12A CLEC2B CLEC2D CLEC4A CLEC5A CLEC7A CLIC1 CLIC3 CLK1 CLU CMC1 CMTM3 CNN2 CNTRL COL1A1 COL28A1 CORO1A COTL1 CP CPM CPVL CR1L CREM CRIP1 CRNKL1 CRTAM CSF1R CSF2RA CSF3R CSPG4 CSRNP1 CST3 CST7 CSTA CTDSPL2 CTLA4 CTSC CTSD CTSE CTSH CTSK CTSS CTSW CTSZ CWC22 CX3CL1 CX3CR1 CXCL10 CXCL11 CXCL13 CXCL14 CXCL16 CXCL2 CXCL3 CXCL8 CXCL9 CXCR3 CXCR4 CXCR6 CXXC5 CYBA CYBB CYP1B1 CYRIA CYSLTR1 CYTH4 CYTIP DAPL1 DDIT4 DDX20 DDX39B DDX3Y DDX60 DEF6 DENND3 DERL3 DGKA DGKE DNAJB1 DNAJB4 DOCK10 DOCK11 DOCK2 DOK2 DOK3 DSE DTHD1 DTX3 DUSP1 DUSP2 DUSP4 DYNLT1 EBF1 EEF1A1 EGR1 EIF2AK3 EIF5A ELL2 ELMO1 EMB EMP2 EMP3 ENG ENTPD1 EOMES EPHB1 EPSTI1 EREG ERN1 ETS1 ETV6 ETV7 EVI2B EVL EXOC8 F13A1 F2R FAM111B FAM241A FAM78A FASLG FCER1A FCER1G FCGR1A FCGR2A FCGR2B FCGR3A FCGRT FCN1 FCRL3 FDCSP FERMT3 FGD2 FGD3 FGFBP2 FGL2 FGR FHIP2A FLI1 FMNL1 FN1 FNBP1 FNIP2 FOLR2 FOS FOSL2 FOXO3 FPR1 FPR3 FSCN1 FSTL3 FTH1 FTL FXYD2 FXYD5 FYB1 FYN G0S2 GABRE GADD45A GADD45B GAPT GAS7 GASK1B GATA3 GBP1 GBP2 GBP3 GBP4 GBP5 GBP7 GC GFM1 GIMAP1 GIMAP2 GIMAP4 GIMAP5 GIMAP6 GIMAP7 GIMAP8 GLIPR1 GLIPR2 GLUL GMFG GNB4 GNG2 GNLY GON4L GPATCH3 GPNMB GPR150 GPR171 GPR174 GPR183 GPR34 GPR65 GPRIN3 GPSM3 GPX1 GRAP2 GRK3 GRN GUK1 GZMA GZMB GZMH GZMK GZMM H1-3 H2AC25 H3-3B HAPLN3 HAVCR2 HBEGF HCAR3 HCK HCLS1 HCST HECTD2 HERPUD1 HIVEP1 HIVEP3 HK3 HMGCS1 HNRNPA0 HOPX HOXC8 HSD3B7 HSP90AA1 HSP90B1 HSPA1A HSPA1B HSPA6 HSPA8 HSPH1 HVCN1 ICAM1 ICOS IDE IDO1 IER3 IER5 IFI16 IFI27 IFI30 IFI35 IFI44L IFI6 IFIH1 IFIT2 IFIT3 IFITM1 IFITM3 IFNG IFNGR2 IGF1 IGFBP2 IGFBP3 IGFLR1 IGHMBP2 IGSF6 IKBIP IKZF1 IKZF3 IKZF4 IL10 IL10RA IL15RA IL16 IL18BP IL1B IL1R2 IL21R IL27RA IL2RB IL2RG IL32 IL4I1 IL7R INPP4B INPP5D IPCEF1 IRF1 IRF4 ISG15 ISG20 ITGA4 ITGAL ITGAM ITGAV ITGAX ITGB2 ITGB7 ITK ITM2A ITM2C ITPRIP JAML JCAD JCHAIN JUN JUNB JUND KCNA3 KCNAB2 KCNE4 KCNMB1 KCTD12 KCTD20 KCTD5 KDM3B KIF21B KIR2DL4 KLF2 KLRB1 KLRD1 KLRF1 KLRG1 KMT2E KRT18 KRT8 KYNU LAG3 LAIR1 LAIR2 LAMA4 LAMB3 LAMP3 LAP3 LAPTM5 LAT LAT2 LAX1 LBH LCK LCP1 LCP2 LDLRAP1 LFNG LGALS3 LGALS9 LGMN LIG4 LILRA2 LILRB1 LILRB2 LILRB3 LILRB4 LIMD2 LIPA LMNA LMNB2 LMO2 LPXN LRRC20 LRRC25 LRRC57 LRRFIP1 LRRN3 LSP1 LST1 LTA LTB LY6E LY86 LY96 LYN LYZ MAD2L1BP MAFB MAK16 MAN1A1 MAN2B1 MAP4K1 MARCHF1 MARCKS MARCKSL1 MATK MCC MCL1 MCOLN2 MEF2C MEI1 MEIS2 METRNL MFNG MIS18BP1 MLPH MMP23B MNDA MPEG1 MPZL3 MS4A4A MS4A6A MS4A7 MSC MSR1 MT2A MUC1 MX1 MX2 MYADM MYBL1 MYCBP2 MYLIP MYO1F MYO1G MYRIP MZB1 NBL1 NCAPG2 NCF1 NCF2 NCF4 NCKAP1L NCOR2 NCR3 NEURL3 NEXN NFATC2 NFE2L3 NFKBIA NFKBIE NFKBIZ NICOL1 NKG7 NLRC3 NLRC5 NLRP3 NOMO2 NOS2 NOTCH2 NPC2 NPL NR4A2 NR4A3 NRP2 NUAK2 NUB1 NUP210 NUPR1 OAS1 OAS2 OAS3 OASL OLFML3 OLR1 ORAI1 OSCAR OXNAD1 P2RY10 P2RY13 PAG1 PARP14 PARVG PCDH17 PCED1B PDCD1 PDCD4 PDE4B PDE7A PDGFRB PDIA3 PDIA6 PDK4 PDLIM4 PDPN PELI1 PFN1 PHACTR1 PHLDA2 PIK3CG PIK3IP1 PIKFYVE PILRA PKIB PKP2 PLA1A PLAAT4 PLAC8 PLAU PLAUR PLD4 PLEK PLEKHO1 PLEKHO2 PLPP3 PLTP PLXDC2 PLXNC1 PLXND1 PMAIP1 PML PNRC1 POGLUT1 POLR3G POMK POU2F2 PPA1 PPARGC1A PPM1K PPP1R14A PPP1R16B PPP1R18 PPP2R2B PPP2R5C PRDM1 PRELID1 PREX1 PRF1 PRKCB PRKCH PRKG2 PRMT9 PROS1 PRR5L PRRX1 PSAP PSMA4 PSMB10 PSMB8 PSMB9 PSME1 PSME2 PSTPIP1 PSTPIP2 PTAFR PTCD3 PTGDR PTGDS PTGER2 PTGER4 PTGIR PTH2R PTMA PTPN22 PTPN7 PTPRC PTPRCAP PYCARD PYHIN1 RAB31 RAC2 RALGAPA1 RAPGEF5 RARRES1 RASAL3 RASGEF1B RASGRP2 RASSF3 RASSF5 RBP5 RCN1 RCSD1 RDX REL RELB RELL1 RESF1 RFX5 RGCC RGL4 RGS1 RGS10 RGS18 RGS2 RHOA RHOB RHOH RHOU RIN3 RIPK2 RIPOR2 RNASE1 RNASE6 RNASET2 RND3 RNF125 RNF130 RNF213 RPL21 RPRD1A RPS27 RPS29 RPS3 RPS4Y1 RTN1 RTP4 RUNX3 S100A1 S100A10 S100A11 S100A16 S100A4 S100A8 S100A9 S100B S100PBP S1PR4 S1PR5 SAA1 SAA2 SACK1D SAMD3 SAMD9L SAMHD1 SAMSN1 SASH3 SAT1 SCIMP SCML4 SCPEP1 SDS SECTM1 SELENOM SELENOP SELPLG SEPTIN6 SERPINA1 SERPINB9 SERPINF1 SERPING1 SESN1 SETD5 SETX SGK1 SH2B3 SH2D1A SH2D2A SH2D3C SH3BGRL3 SH3BP1 SH3KBP1 SHISAL2A SIGLEC10 SIRPG SIT1 SKAP1 SLA SLA2 SLAMF1 SLAMF6 SLAMF7 SLAMF8 SLC11A1 SLC19A2 SLC1A3 SLC25A20 SLC26A9 SLC29A1 SLC36A1 SLC40A1 SLC4A7 SLC71A2 SLC7A6 SLC9A9 SLCO2B1 SLF1 SLFN12L SLFN5 SMAP2 SMARCA2 SMC6 SMCHD1 SNCG SOD2 SOX13 SOX4 SP110 SP140 SPATS2L SPI1 SPN SPNS3 SPOCK2 SPON2 SPSB1 SRGAP3 SRGN SRSF7 SSPN ST3GAL6 ST6GAL1 ST8SIA4 STAB1 STAC3 STAP2 STAT1 STAT4 STAT5A STK10 STK17A STK17B STK4 STON1 STX1B SURF4 SUSD1 SVBP SYNE3 SYNGR1 SYNGR2 SYTL1 SYTL3 TAGAP TAGLN2 TAP1 TAP2 TAPBP TAPBPL TASL TBC1D10C TBC1D7 TBC1D9 TCF4 TCHH TENT5C TESC TESK2 TESPA1 TFPI TGFBI TGM2 THEMIS THEMIS2 TIGD2 TIGIT TIMP1 TIMP2 TIMP4 TIPARP TIPE2 TLR1 TLR2 TLR7 TM4SF1 TMC6 TMC8 TMEM131L TMEM154 TMEM181 TMEM71 TMIGD2 TMIGD3 TMPRSS3 TMSB10 TMSB4X TNF TNFAIP3 TNFRSF14 TNFRSF18 TNFRSF1B TNFRSF21 TNFRSF25 TNFRSF9 TNFSF10 TNFSF13B TNFSF9 TNIP3 TOX TRA2B TRAF1 TRAF3IP3 TRAFD1 TRAT1 TREM1 TREM2 TRERF1 TRIM52 TRIM63 TRPM2 TSC22D3 TSPAN15 TTN TUSC3 TXK TXN TXNIP TYMP TYROBP UBD UBE2L6 UCK2 UCP2 ULBP2 USP34 USP42 UTS2 VAMP5 VAMP8 VCAM1 VIM VRK1 VSIG4 VSIR WARS1 WAS WDR1 WDR44 XAF1 XCL1 XCL2 YWHAH ZAP70 ZBED2 ZBP1 ZBTB26 ZFP36 ZFP36L1 ZFP36L2 ZFY ZNF266 ZNF331 ZNF366 ZNF385A ZNF438 ZNF526 ZNF582 ZNF683 ZNF689 ZNF777 ZNF804A ZNF831 ZNF841
